Paper: PMC6081844
Gene lists read by software from the paper's tables and supplementary files (Rummagene). Names were converted to human gene symbols, whatever the organism studied; row order is not kept.

Column: 13046_2018_847_MOESM1_ESM.docx-0-Gene_Name
Caption: and the 60 most differentially expressed lncRNAs and mRNAs are shown in Additional file **1**  Table S1. Top 60 differentially expressed genes in GBC. (DOCX 23 kb)
Genes (32): ADAMDEC1, ANLN, BCAS1, CALB2, CENPA, CKMT1A, CLDN18, E2F7, EGFL6, FAM81A, FGFBP1, FRMD5, FUT2, GJB4, GJB5, GPRC5A, IL11, IL40, KCTD16, KRT14, LEMD1, MNX1, NMU, NPTX1, PITX1, PODNL1, SGPP2, SHCBP1, SLC7A11, SPOCD1, TICRR, VGF
